Paper: PMC8120951
Source: Rummagene, which extracts columns of genes from supplementary tables. Genes are given as human symbols even where the study used another organism, and not in the table's order.

Column: v1.xml-Table_2-UCSC_Gene
Genes (16): ADGRG1, AHRR, AVPR1B, BANP, CCDC57, CDH23, FAM20A, FBRSL1, GOLGA8B, HIVEP3, HOXB3, KIAA0319L, SFSWAP, SLC24A4, TMEM156, TRA2A

Column: v1.xml-Table_3-UCSC_Gene
Genes (18): AOPEP, CCDC57, FABP9, FAM20A, GABPB2, GOLGA8B, GTSE1, HNRNPUL1, IRF2BPL, MRPL13, NLRP14, PRELID3A, QTGAL, SEC62, SLC36A1, TMEM231, TTR, ZMYM2
